Gene lists read by software from the paper's tables and supplementary files (Rummagene). Names were converted to human gene symbols, whatever the organism studied; row order is not kept.

Genes (981): A1CF, AAMDC, AASDH, ABCA13, ACACA, ACER3, ACOT7, ACSF2, ACSS1, ACTMAP, ADAMTS2, ADCY5, ADGRG6, ADGRG7, ADK, AFF3, AGA, AGAP1, AGBL1, AGO2, AGPAT4, AGRN, AKAP13, AKAP7, AKAP9, ALDH1A1, ALDH5A1, ALG14, ALK, ALPK2, ALX1, AMFR, AMPH, ANGPTL2, ANGPTL8, ANK1, ANKFN1, ANKLE1, ANKLE2, ANKRD29, ANKS1B, ANO1, ANO4, ANO5, ANTXR2, ANXA2, AOAH, AP1G2, AP1M2, AP3S1, APP, APPL2, AQP4, ARAP1, ARAP2, ARHGAP15, ARHGAP17, ARHGEF3, ARL2BP, ARMC7, ARPC4, ASB12, ASB7, ASCC3, ASF1B, ASIC2, ASTE1, ATG16L2, ATL3, ATP10D, ATP5MC1, ATP5PO, ATP8B1, ATXN7L1, AUTS2, B3GALNT1, B4GALNT2, BARX2, BBS1, BCAS3, BCKDHB, BCLAF1, BEND3, BEND5, BEST2, BFSP2, BICRA, BLOC1S5, BLTP3B, BMX, BRF1, BRIP1, BTBD2, BTN3A3, BTRC, C17orf67, C1orf21, C2CD3, C2orf68, C4orf51, C8B, C8orf88, CABP5, CACNA2D3, CACNG2, CACUL1, CADM2, CALN1, CALY, CAPN12, CARM1, CASC3, CC2D1B, CCDC102B, CCDC170, CCDC178, CCDC24, CCDC43, CCDC47, CCDC73, CCDC81, CCSER1, CD180, CD226, CD300LD, CD59, CD6, CDC6, CDCA5, CDH11, CDH18, CDH22, CDH4, CDHR1, CDK12, CDK14, CDK5R1, CDK6, CDKAL1, CDKL5, CDKN2A, CDKN2B, CDYL, CELA1, CELA2B, CEP112, CEP192, CEP57, CEP63, CFAP184, CHODL, CHRM1, CHRNA10, CIDEA, CLASP2, CLCF1, CLCN1, CLEC17A, CLEC1A, CLN8, CLNS1A, CLPB, CLTC, CLTRN, CNBD1, CNIH2, CNTN5, CNTNAP4, COL14A1, COL21A1, COL22A1, COL26A1, COL28A1, COL5A1, COLEC11, CORO1C, CPA2, CPD, CPEB3, CPQ, CPT1A, CRACR2A, CREB5, CREG1, CREG2, CSMD1, CTH, CTNNA3, CTNND2, CTSB, CTTN, CUBN, CUL3, CUX1, CYB561A3, CYP20A1, CYP2J2, CYP2R1, CYP39A1, CYP4V2, CYP51A1, CYYR1, DBF4B, DCBLD2, DCLK1, DCLK2, DCTN5, DDB1, DDOST, DDX21, DDX39A, DDX60, DHRS7B, DHX34, DHX36, DHX58, DIRAS3, DLG2, DLGAP4, DMD, DNAJA2, DNAJB12, DNAJB13, DNAJC16, DNASE2, DNER, DOCK6, DOK6, DPP6, DPRX, DPY19L4, DRC8, DSC2, DSEL, DTNA, DTNBP1, E2F7, ECM1, EFHC1, EFHD2, EGF, EHD2, ELAVL3, ELF2, ELL2, ELOA, ELOVL7, EMILIN3, ENG, EPAS1, EPB41L4B, EPS15, ERC2, ERI2, ERP27, ERVFRD-1, ESD, ESRRG, ESYT3, ETFBKMT, ETS1, EXD1, EYA2, EYA4, EZH2, FAAP100, FADS6, FAM117B, FAM13A, FAM168B, FAM184A, FAM3C, FANCC, FANCM, FAR2, FARSB, FASLG, FAT3, FBH1, FBRSL1, FBXL12, FBXL17, FBXL2, FBXL20, FBXW7, FBXW9, FCHO1, FDXR, FGF12, FGF13, FGL1, FHL2, FLOT1, FLRT1, FMNL3, FMR1NB, FOXA1, FOXC1, FOXJ1, FOXJ3, FOXK2, FOXP1, FRMD3, FRS2, FRZB, FSTL4, FZD1, GAB2, GABRD, GABRG3, GAD2, GADL1, GAL, GAL3ST3, GALNT17, GALNT18, GALNT7, GALNTL6, GALR1, GAP43, GARIN6, GBP6, GCNT2, GDAP1L1, GEMIN5, GET3, GFOD1, GJD3, GLIS1, GLYATL1, GMDS, GMEB1, GNA11, GNAQ, GNB5, GOLIM4, GOLT1A, GPATCH8, GPC4, GPC5, GPCPD1, GPHN, GPLD1, GPM6B, GPR161, GPRC5C, GPRC5D, GRIA2, GRIK2, GRIK4, GRIN2B, GRM1, GRPR, GTF2A1L, HAO1, HAPLN1, HCFC1, HCK, HCRT, HCRTR1, HDAC8, HDLBP, HECTD4, HEPACAM2, HIKESHI, HLCS, HLF, HMCN1, HNF4A, HNMT, HNRNPA2B1, HNRNPH3, HNRNPM, HOOK2, HORMAD2, HPGD, HPSE2, HS3ST4, HSPA4, HSPG2, HYCC2, IGFBP4, IGHMBP2, IKZF3, IL1RAP, IL1RAPL1, IL4R, INTS8, INTS9, IQCK, IRAK2, IRF6, ISL2, ITPR2, ITPR3, IYD, IZUMO4, JADE2, JAK2, KANK1, KAT6B, KCNAB1, KCND2, KCNJ13, KCNK9, KCNQ1, KCTD1, KCTD14, KDM1B, KDM4B, KDM4C, KDM6A, KIAA0319, KIAA1217, KIAA1958, KIF16B, KIF17, KIF19, KIF3A, KIF6, KIF9, KLC2, KLF9, KLHL32, KLHL35, KMT2A, KRABD4, KRT12, KRT15, KRT19, KRT23, KRT24, KRT26, KRTAP12-2, KRTAP12-3, KRTAP4-2, KRTAP5-1, KRTAP9-9, KY, LAMA1, LAMA3, LAMA4, LARGE1, LCA5, LDAF1, LEPR, LIMCH1, LINS1, LMTK3, LOXHD1, LPAR3, LPAR5, LPAR6, LPCAT2, LPIN2, LRP2, LRRC17, LRRC49, LRRC4C, LRRC8C, LRRN1, LRRN4, LRRTM2, LSM6, LSM8, LTBP1, LUZP2, LUZP4, LVRN, LYL1, LYN, MAB21L2, MACROD2, MAGEB17, MAJIN, MAML2, MAOB, MAP4K2, MAP7, MARCHF8, MARK2, MATN4, MCM6, MCM7, MDC1, MDGA2, MDH1, MECOM, MECP2, MED1, MED13, MESP2, MET, METTL21C, METTL24, MGP, MIA2, MICAL2, MIPOL1, MITF, MKLN1, MKX, MLIP, MMADHC, MOSMO, MRC2, MRGPRF, MRPL13, MRPL21, MRPL27, MRPL43, MRPL57, MRPS25, MRRF, MTAP, MTBP, MTCH1, MTCL3, MTFR2, MTMR2, MTRES1, MTSS2, MTUS2, MTX2, MUC17, MUC19, MYBPHL, MYO15B, MYO7A, MYOM3, NAALADL1, NAALADL2, NAPG, NARS2, NAT10, NAV2, NBR1, NCEH1, NCKAP1, NDEL1, NDP, NDST4, NECTIN1, NEIL3, NELL1, NFASC, NFE2L3, NFIB, NGFR, NHS, NIBAN2, NKAIN3, NLGN1, NLGN4X, NLRC5, NOL11, NOL4, NOP58, NOVA1, NOX5, NPHS2, NQO1, NR1H4, NR1I2, NRCAM, NRDC, NRG1, NRP2, NRXN1, NRXN2, NSG2, NTM, NUP210, NUP43, NXF1, NXPH1, OBSCN, OC90, ODAD3, OFD1, OGFOD1, OPCML, OPHN1, OPN1SW, OPRK1, OPRM1, OR1B1, OR2A4, OSBPL1A, OSBPL2, OTUB1, OXNAD1, P3H2, PAAF1, PACS1, PACSIN2, PAG1, PAIP2B, PAPSS1, PARP16, PBX3, PCBP2, PCDH12, PCGF5, PCMTD2, PCP4, PCSK9, PDE10A, PDE3B, PDE4DIP, PDS5A, PDSS2, PDZRN4, PFKFB3, PGAM5, PGM3, PGPEP1L, PHACTR4, PHF3, PHOX2A, PIEZO2, PIK3C2G, PIK3CB, PIK3R5, PITPNC1, PKHD1, PKP4, PLAAT5, PLCB4, PLCG2, PLCH1, PLEKHA7, PLEKHD1, PLEKHM2, PLLP, PLXDC2, PLXNC1, PMPCA, PMPCB, POGLUT3, POLD3, POLE, POLR1C, POLR1F, POLR2M, POU5F1B, PPIC, PPM1L, PPP2R3C, PPP6R3, PRDM5, PREB, PRG4, PRICKLE1, PRKCA, PRKCB, PRKCSH, PRKCZ, PRKG2, PRKRA, PROCA1, PRORP, PRPF40A, PRR13, PRR14L, PRR22, PRR5L, PSD3, PSMD4, PSMG2, PTEN, PTGES3L-AARSD1, PTPN2, PTPRD, PTPRK, PTPRT, PTPRU, PUS7, PXN, QRFP, QRFPR, RAB32, RAB8B, RAD52, RAD54L2, RAD9A, RAPGEF2, RAPGEF4, RARA, RAX, RB1, RBBP7, RBBP8, RBM20, RBM47, RBMS3, REDIC1, RELN, RELT, REPS2, RETREG1, RETSAT, RFC1, RFX4, RGL3, RIMKLA, RIMS1, RIMS4, RIPOR1, RIPOR2, RLF, RLIM, RNF128, RNF144B, RNF148, RNF150, RNF157, RNF169, RNF17, RNF181, ROBO1, RPA3, RPA4, RPL19, RPS13, RPS27L, RPS6KA1, RPS6KA2, RPS6KB2, RPS6KC1, RRM2B, RRP9, RSPH4A, RSPRY1, RTBDN, RTN4, RUFY3, RUNX1, SBF2, SCAF11, SCAMP4, SCGB1A1, SCHIP1, SCMH1, SCML4, SCUBE2, SDHAF4, SDK1, SEC14L1, SEC14L5, SEC22B, SEC63, SEMA4G, SERPINB1, SERPINH1, SERTAD4, SETMAR, SF3B2, SH2B2, SH2D1A, SH2D5, SHROOM4, SIPA1L1, SIRPD, SLC14A2, SLC22A10, SLC22A2, SLC22A24, SLC22A6, SLC22A9, SLC25A30, SLC26A3, SLC2A13, SLC30A8, SLC35B1, SLC35D4, SLC35E1, SLC35F2, SLC37A2, SLC39A11, SLC39A5, SLC44A2, SLC45A3, SLC5A10, SLC5A8, SLC5A9, SLC7A9, SLCO2A1, SMARCA4, SMG8, SMIM12, SMKR1, SMOC2, SMPD3, SMS, SNF8, SNRPF, SNX13, SNX25, SOX6, SPAG9, SPATA6, SPCS3, SPDEF, SPECC1L, SPOCK3, SPON1, SPRY1, SPTBN1, SPTBN2, SRCIN1, SRI, SRSF3, SS18, SSPN, SSR1, ST14, ST3GAL4, ST6GALNAC5, ST8SIA5, STAC2, STARD3, STAT6, STRIP2, STXBP5, SUCLG2, SULF1, SUMF1, SVEP1, SYCP3, SYNGR1, SYNGR2, SYNJ2, SYNPO, SYT6, SYTL2, TAB1, TARS2, TATDN2, TBC1D24, TBC1D30, TBC1D8B, TBR1, TCEA3, TCF12, TDG, TENM3, TENT5C, TESK2, TESMIN, TEX13A, TEX264, TFDP2, TFG, TGFB1, TGFBR2, TGFBR3, THRSP, THUMPD3, TKT, TLDC2, TLK1, TM2D3, TM4SF18, TM4SF20, TM7SF2, TMCO2, TMEFF2, TMEM132A, TMEM150C, TMEM178A, TMEM179B, TMEM200B, TMEM210, TMEM232, TMEM25, TMEM35B, TMEM68, TMPRSS12, TMTC2, TNNI1, TOB2, TOP2A, TOP6BL, TPCN2, TPD52, TPGS2, TPH2, TRAPPC6A, TRAPPC9, TRIO, TRNAU1AP, TRPC6, TRPM3, TRPS1, TSHB, TSHZ2, TSKU, TSPAN32, TSPAN7, TSSK6, TTC28, TTC39C, TTLL3, TTLL6, TTR, TUBB4B, TULP3, TWSG1, TXLNG, TXNDC5, UBAC2, UBE2Z, UBXN11, UCN3, UCP3, UGT1A1, UQCRFS1, USP35, USP48, UTRN, VDAC2, VGLL3, VN1R5, VNN1, VPS13B, VPS37A, VPS51, VPS53, VSTM2L, VWA3A, VWA5A, VWC2, WDFY3, WDR7, WFDC8, WIPF2, WNT11, WWOX, XPO6, XRRA1, YY1AP1, ZBTB16, ZBTB21, ZBTB7C, ZFAND3, ZFHX3, ZFYVE21, ZFYVE9, ZKSCAN5, ZMAT4, ZMIZ1, ZMYND11, ZMYND12, ZNF114, ZNF19, ZNF23, ZNF233, ZNF333, ZNF334, ZNF394, ZNF436, ZNF462, ZNF483, ZNF506, ZNF507, ZNF512, ZNF517, ZNF555, ZNF559, ZNF566, ZNF674, ZNF709, ZNF711, ZNF718, ZNF789, ZNF804A, ZNF829, ZNF845, ZSWIM7, ZUP1
Column: 13058_2015_608_MOESM4_ESM.xls-Feuille1-Supplementary_Table_S3_Genes_affected_by_chromosomal_rearrangements_in_the_20_breast_tumors

Paper: PMC4531539
